Gene lists read by software from the paper's tables and supplementary files (Rummagene). Names were converted to human gene symbols, whatever the organism studied; row order is not kept.

Genes (40): ACOT7, AIM2, ATP1A1, BCL6, CDK2AP1, CLASP2, CPNE6, DDR1, DENND1B, EHD1, FBXO47, FGFBP2, FYB1, GFI1, HTR2A, IFI27, IFIT3, IFITM1, JAML, LAT, LTBP1, MGRN1, NOTCH4, OAS2, PGLYRP1, PILRB, PLXNB2, PSMB8, RNF19A, S100A8, SEMA4A, SLC1A5, SLC27A3, SORL1, SP110, SP140, TNF, TNFRSF1A, VOPP1, VPS13D
Column: 13148_2021_1102_MOESM1_ESM.xlsx-Table_S4-1_3-way_Comparison-Table_S4-1_Overlapping_Covid-Specific_DMRs_vs_Healthy_Controls_and_Non-Covid_Respiratory_Patients
Caption: From 6 April 2020 through **1**  Additional file 1. Descriptions of COVID-19 related DMRs

Genes (36): ADAR, CCDC110, CCNT1, CD38, CLASP2, COMT, DDX60, DENND1B, DTX3L, EHD1, EPSTI1, GFI1, HECTD4, HERC5, HTRA3, IFI27, IGSF11, LAMB1, LIN9, LTBP1, MX1, NOTCH4, OAS2, PARP11, PARP9, PCSK4, PPP4R4, REEP6, RNF19A, RNF39, RSAD2, SCNN1D, SPCS2, SPRYD3, VPS13D, ZBTB48
Column: 13148_2021_1102_MOESM1_ESM.xlsx-Table_S5-2_Cross-ome_Overlap-Table_S5-2_Cross-ome_overlapping_DMRs_DMGs_and_DEGs_information_with_Gene_Ontology_from_Metascape; 13148_2021_1102_MOESM1_ESM.xlsx-Table_S5-2_Cross-ome_Overlap-Unnamed_6
Caption: From 6 April 2020 through **1**  Additional file 1. Descriptions of COVID-19 related DMRs

Genes (9): ATG4C, CES4A, CHST5, EMILIN1, FGF20, GSDMD, PRKAG2, SIPA1L1, TMEM232
Column: 13148_2021_1102_MOESM1_ESM.xlsx-Table_S9_Mortality_DMRs-Unnamed_6
Caption: From 6 April 2020 through **1**  Additional file 1. Descriptions of COVID-19 related DMRs

Paper: PMC8148415
